Paper: PMC12396377 (part 1 of 4)
Source: Rummagene, which extracts columns of genes from supplementary tables. Genes are given as human symbols even where the study used another organism, and not in the table's order.

Column: jcb_202307079_tables1.xlsx-i_WTcontrol_vs_WTLLOMe1h-Geneid
Genes (894): ABCC1 ABHD13 ABHD17B ABL2 ACACA ACKR3 ACP4 ACVR2A ADAMTS1 ADAMTS15 ADM ADM2 ADNP2 ADO ADRB1 ADRB2 AEBP2 AEN AFDN AGO1 AHNAK AHNAK2 AKAP13 AKIRIN2 ALDH8A1 ALKBH4 ALMS1 ALOX5AP AMMECR1L AMOTL2 ANKRD1 ANKRD37 ANKRD49 ANXA13 AP1AR ARC AREG ARFRP1 ARGLU1 ARHGEF37 ARHGEF40 ARID3B ARID5B ARL5B ARMC7 ARR3 ARRDC3 ARTN ASB7 ASH1L ATF3 ATG2B ATOSB ATP11B ATP2B4 ATP7A ATP9B ATXN7 ATXN7L1 B3GNT2 B3GNT5 B4GALT5 BACH1 BBC3 BCAN BCL10 BCL2L11 BCL6 BCL7A BDNF BET1L BHLHE40 BIRC3 BIRC6 BLTP1 BLTP2 BMP2 BRD1 BRPF1 BTBD8 BTG1 BTG2 C11orf42 C11orf86 C12orf76 C21orf91 C2orf69 C3orf38 C3orf52 C8G CABIN1 CAD CALHM2 CASKIN2 CBX4 CCDC117 CCDC136 CCL21 CCN1 CCN2 CCNG2 CCNL1 CCNP CCNT1 CCP110 CD101 CD248 CD274 CDC25A CDC42BPA CDC42EP2 CDC42SE1 CDK17 CDKN1A CDKN1B CDKN2B CDR2 CDYL CELSR1 CELSR2 CENPF CENPQ CEP152 CEP250 CEP85 CEP85L CFAP70 CGAS CHAC1 CHD4 CHIC2 CHMP1B CISH CITED2 CITED4 CLCF1 CLDND2 CLK1 CLN8 CLTC CNBD2 CNKSR3 CNOT1 CNOT4 COL12A1 COQ10B CPA5 CPEB2 CPEB3 CPEB4 CRAMP1 CREBRF CREBZF CRY2 CRYBG2 CSPG4 CSRNP1 CTSW CTTNBP2NL CWC25 CXCL2 CXCL3 CXCL8 CXCR4 CYB5R1 CYP26B1 CYP39A1 CYSRT1 DCUN1D3 DDB1 DDIT4 DDX59 DEPP1 DLX1 DLX2 DNAH11 DNAJB1 DNAJB4 DNAJB9 DNM3 DOCK5 DPY19L3 DSP DST DUSP1 DUSP10 DUSP11 DUSP16 DUSP2 DUSP4 DUSP5 DUSP6 DUSP8 DYNC1H1 DYNC2H1 DYRK1A DYRK2 E2F3 E2F6 E2F8 EAF1 EDN1 EGR1 EGR2 EGR3 EHD1 EHF EIF1 EIF5 ELAVL2 ELF2 ELL ELP1 EMP1 ENC1 EP400 EPC2 EPGN EPHA2 EPPK1 ERRFI1 ERVW-1 ESPL1 ESPNL ESR2 ETV3 EXOC8 EYS F3 FAM110C FAM222B FAM76B FAP FASN FAT1 FBN1 FBP2 FBXL12 FBXL18 FBXL3 FBXO30 FBXO33 FBXO46 FBXW7 FEM1C FGD4 FLNA FLNB FMN2 FNDC8 FOS FOSB FOSL1 FOSL2 FOXA1 FOXC1 FOXC2 FOXN2 FOXO3B FRAT1 FRAT2 FRMD4B FRS2 FRYL FUT1 FZD2 FZD7 GABARAPL1 GADD45A GADD45B GAGE12C GATA6 GBF1 GCN1 GCNT2 GDF15 GEM GLCCI1 GNE GOLGB1 GPAM GPATCH2 GPCPD1 GPR3 GPRC5A GRPEL1 GRPEL2 GSDMC GTF3C1 H1-0 H3C10 HAPSTR1 HAS2 HAS3 HBEGF HBP1 HEATR5B HECA HECTD1 HECTD4 HERC1 HERC2 HERPUD1 HES1 HEY1 HIC2 HJURP HLA-DMB HMGCR HMGCS1 HMGXB4 HNRNPCL1 HNRNPU HOXA5 HOXB3 HRH1 HSD17B13 HSPA13 HSPB8 HSPG2 HTT HUWE1 IDI1 IER2 IER3 IER5 IFT172 IGF2R IGIP IGSF9B IL16 IL1RAP IL20 IL6 ING1 INSIG1 INTS1 INTS6 INTU IP6K2 IRF1 IRF2BP2 IRF2BPL IRGQ IRS2 ISL1 ISL2 ITPR2 ITPRIP JADE1 JAG1 JARID2 JMJD1C JOSD1 JUN JUNB JUND KALRN KANSL1 KBTBD2 KBTBD8 KCNAB1 KCNJ12 KCTD5 KCTD6 KDM6A KDM6B KIAA1586 KLF10 KLF11 KLF2 KLF3 KLF4 KLF5 KLF6 KLF7 KLF9 KLHL15 KLHL24 KLHL28 KLHL30 KLHL31 KMT2A KMT2C KRT17 KRT34 KRTAP5-1 LAMA5 LATS2 LCORL LDHAL6A LDLR LENG8 LGALS8 LIF LIN28B LIN52 LIPT1 LNX2 LOC102724428 LPP LRATD2 LRBA LRIF1 LRIG3 LRP1 LURAP1L LYSMD1 MACF1 MAFF MAFG MAFK MANSC1 MAP1LC3B MAP3K8 MARF1 MCL1 MCPH1 MDN1 MED12 MED17 MEF2C MEF2D MEGF8 MEX3C MGA MIA2 MICB MIDEAS MIDN MIER1 MIER3 MIS12 MITF MKI67 MNT MOAP1 MOB4 MPDZ MSANTD4 MSL2 MSMO1 MTBP MTF1 MTOR MUC16 MXD1 MYADM MYC MYCBP2 MYLIP MYO1G MYO9A MYOF MYT1L NAB2 NABP1 NAGS NANP NBAS NBPF1 NBPF14 NBPF20 NBPF26 NCKAP5L NCOA7 NDEL1 NEDD9 NEK9 NET1 NF1 NFE2L2 NFE2L3 NFIL3 NFKBIE NFKBIZ NFXL1 NIM1K NKX2-5 NOCT NOTCH2 NPAT NR1D1 NR1D2 NR4A1 NR4A2 NR4A3 NRARP NSD1 NT5DC3 NUAK2 NUFIP2 NUP188 NUP205 NUP214 OBI1 OBSCN OLFM1 OSER1 OTUD1 OTUD3 OTX1 PAPOLG PAQR6 PARD6B PARS2 PCGF1 PCNT PCNX1 PDCD7 PDE4B PDE4D PDE6C PDK4 PDPR PELI1 PER1 PFKFB3 PGBD2 PGBD4 PHF13 PHLDA1 PHLDA2 PHLDB2 PI4KA PIEZO2 PIM1 PIM3 PIP5K1A PLAUR PLCE1 PLD6 PLEC PLEKHF2 PLEKHO2 PLK2 PLK3 PLK4 PMAIP1 PNN PNPLA8 PNRC1 PNRC2 POC5 POLR1A POLR2A PPP1R15A PPP1R15B PPP1R18 PPP1R3B PPP1R3C PPP1R3G PPTC7 PRDM1 PRDM2 PRICKLE2 PRKDC PRPF8 PRRC2C PRRG1 PSME4 PTCH1 PTGER4 PTGS2 PXDC1 PYGM PYGO2 RAB33B RABGGTB RALGAPB RANBP2 RARRES1 RASA2 RASD1 RASSF3 RASSF9 RBM12B RBM33 RBM48 RBMS2 RELT RETREG1 RGMB RGS16 RGS2 RHEBL1 RHOB RHOV RIMBP3B RIMKLB RIN2 RIPOR3 RND3 RNF103 RNF111 RNF138 RNF139 RNF168 RNF19A RNF19B RNF213 RNF223 RNF44 RPL36A RSRC2 RSRP1 RUMY4 RUNX2 RUSC2 RYBP SAA1 SACS SAT1 SAV1 SBF1 SCAF4 SCAF8 SCAND3 SCN3A SCN3B SDC4 SDE2 SEC16A SEMA4C SEMA4G SERPINE1 SERTAD1 SERTAD2 SESN2 SETX SGIP1 SGK1 SGMS1 SGO1 SH3BP5L SH3RF1 SIAH1 SIAH2 SIK1 SINHCAF SIX2 SKIDA1 SKIL SLC16A6 SLC19A2 SLC25A25 SLC25A36 SLC2A14 SLC2A3 SLC2A6 SLC30A1 SLC35D4 SLC38A2 SLC38A4 SLC45A4 SLC5A3 SLFNL1 SMAD7 SMG1 SMIM13 SNAI1 SNAI2 SNAPC1 SNIP1 SNRK SNRNP200 SNX16 SOCS3 SOCS5 SOCS6 SOWAHC SOX4 SP4 SPATA1 SPATA2 SPATA2L SPG11 SPRED1 SPRY2 SPRY4 SPTAN1 SPTBN1 SPTBN2 SRCAP SRF SRFBP1 SRRM2 SRSF5 ST3GAL1 STAP2 STARD4 STC2 STRN3 STX11 STX3 SUSD6 SV2A SVEP1 SYNE2 SYNM SYP TAF1A TAF1D TAS2R20 TAS2R4 TAS2R5 TBX3 TCEANC TCF7L2 TCIM TENM3 TENT4A TENT5A TFAP2C TGFA TGIF1 THAP5 THBS1 TICAM1 TIGD3 TIPARP TLE3 TLK2 TLN1 TLNRD1 TLR9 TM4SF1 TMC6 TMCC1 TMEM187 TMEM39A TMEM79 TNFAIP3 TNFRSF10A TNFRSF10B TNFRSF10D TNFSF9 TOB1 TOB2 TOPORS TRAPPC14 TRIB1 TRIM11 TRIM23 TRIM47 TRRAP TSC22D1 TSC22D2 TSKS TSSK3 TTC28 TTC9 TUFT1 TXNIP UBALD1 UBALD2 UBC UBL4A UBR4 UBR5 UGCG UGGT1 UNC119B UNC13A URB1 USP24 USP34 USP36 USP42 USP9X UTP20 UTP25 UTRN VEGFA VEGFD VGLL4 VIP VPS13A VPS13C VPS13D VPS37B WDR47 WEE1 WHAMM WNT3 WSB1 XRCC2 YAE1 YOD1 YPEL1 YRDC ZBTB1 ZBTB10 ZBTB20 ZBTB21 ZBTB34 ZBTB35 ZBTB43 ZBTB5 ZBTB6 ZBTB8A ZC2HC1A ZC3H12A ZC3H12C ZCCHC3 ZCCHC8 ZEB2 ZFAND5 ZFP36 ZFP36L1 ZFP36L2 ZFP62 ZFTA ZIC2 ZIC5 ZKSCAN5 ZMYM3 ZNF10 ZNF100 ZNF106 ZNF117 ZNF12 ZNF121 ZNF124 ZNF136 ZNF154 ZNF160 ZNF165 ZNF181 ZNF184 ZNF200 ZNF217 ZNF222 ZNF227 ZNF24 ZNF263 ZNF267 ZNF274 ZNF28 ZNF280C ZNF281 ZNF300 ZNF317 ZNF324B ZNF331 ZNF350 ZNF354B ZNF367 ZNF394 ZNF416 ZNF430 ZNF441 ZNF473 ZNF480 ZNF500 ZNF507 ZNF526 ZNF529 ZNF530 ZNF543 ZNF548 ZNF551 ZNF555 ZNF557 ZNF562 ZNF567 ZNF57 ZNF586 ZNF587B ZNF597 ZNF614 ZNF644 ZNF646 ZNF654 ZNF670 ZNF678 ZNF680 ZNF696 ZNF697 ZNF699 ZNF708 ZNF721 ZNF765 ZNF776 ZNF791 ZNF800 ZNF816 ZNF841 ZNF845 ZNF888 ZNRF3 ZSCAN9 ZSWIM6 ZUP1

Column: jcb_202307079_tables1.xlsx-ii_WTLLOMe1h_vs_TFEBKOLLOMe1h-Geneid
Genes (1369): AAK1 ABCC1 ABCC3 ABHD2 ACAT2 ACP6 ACSL1 ACTL8 ACTN1 ACTN4 ADAMTS1 ADAMTS16 ADARB1 ADARB2 ADCY9 ADGRA2 ADGRG6 ADGRL4 ADRB2 AFAP1 AFDN AFF1 AFMID AGA AGO1 AGPAT3 AGR2 AHDC1 AHNAK AHNAK2 AIG1 AJUBA AK4 AKAP13 AKT3 ALCAM ALDH16A1 ALDH1A3 ALDH1L2 ALDH5A1 ALG5 ALG9 ALS2CL AMIGO2 AMOTL2 AMPD2 ANAPC16 ANK2 ANK3 ANKRD11 ANKRD17 ANKRD29 ANKRD33B ANKRD52 ANO2 ANTXR1 AOC2 AOX1 AP1M2 AP2A1 APBB2 AQP3 ARHGAP1 ARHGAP17 ARHGAP23 ARHGAP29 ARHGAP32 ARHGAP35 ARHGDIB ARHGEF12 ARHGEF18 ARHGEF2 ARHGEF28 ARHGEF37 ARHGEF40 ARID1A ARK2C ARL4C ARLN ARRDC4 ARSA ASH1L ATF3 ATG4A ATN1 ATOX1 ATP13A3 ATP2A1 ATP5F1C ATP5F1E ATP5IF1 ATP5ME ATP5MF ATP5MG ATP5MK ATP5PB ATP5PO ATP6V1F ATP6V1G1 ATP7A ATP8B4 ATXN1 ATXN2L AUTS2 AXL B2M B4GALT4 BAAT BACE2 BAD BAG2 BAMBI BAZ2A BBS10 BCAM BCHE BCL9 BCL9L BCO2 BCOR BEGAIN BICC1 BIRC6 BMF BMP2 BNC1 BNC2 BOD1 BOLA2 BOLA3 BRK1 BRWD1 BTBD9 BTG2 BZW2 C12orf57 C14orf119 C15orf40 C1QL1 C1S C1orf116 C1orf21 C20orf204 C21orf140 C3 C4A C5AR1 CA5B CALHM5 CALY CAMSAP3 CAMTA1 CAPN15 CAPN9 CAPRIN2 CARD10 CATSPERG CAV1 CAVIN1 CBFA2T3 CBL CBX3 CBX5 CCDC106 CCDC59 CCDC88B CCL21 CCN2 CCNB1IP1 CCND1 CCNE2 CD101 CD177 CD180 CD1D CD24 CD248 CD274 CD74 CD83 CD99 CDC42BPB CDH2 CDH3 CDIP1 CDK14 CDK6 CDK7 CDKN1B CEBPD CEBPZOS CELSR1 CELSR2 CENPQ CENPU CENPW CEP170B CEP20 CEP250 CEP57 CES1 CFAP73 CFB CFH CFI CGA CHD3 CHRNB2 CHST3 CHST4 CHUK CIC CISD2 CIT CKS1B CKS2 CLDN7 CLMN CLTCL1 CMIP CMTM4 CNFN CNIH4 CNOT12 CNOT8 CNR2 CNRIP1 CNTN1 CNTNAP4 COA4 COA5 COL16A1 COL27A1 COL4A4 COL4A6 COL6A1 COL8A1 COMMD10 COMMD6 COPS3 COX14 COX16 COX5B COX6A1 COX6C COX7B COX7C COXFA4 CPA5 CPEB1 CRABP2 CRACDL CREB3L2 CREBBP CRIM1 CRYBB3 CRYZ CSPG4 CTNNB1 CTSW CUX1 CWC15 CXCL16 CXCL2 CYBB CYP26B1 CYP2D6 CYP2S1 CYSRT1 DAB2 DBF4 DBI DCAF5 DCBLD2 DCN DDAH1 DDI2 DDOST DENND1A DHRS2 DHRSX DIAPH3 DIDO1 DIP2B DIRAS1 DISP1 DLG2 DMAC1 DNAAF9 DNAH11 DNAH17 DNAJC12 DNAJC13 DNAJC8 DNM3 DOCK10 DOCK4 DOCK5 DOCK8 DOCK9 DPM1 DPPA2 DPY30 DRAM2 DSP DST DTNA DUSP6 DYNC1H1 DYNLL1 DYNLT1 DYNLT2B DYRK2 DYRK4 DYSF EAPP EBPL ECI2 EDIL3 EDNRB EEF1B2 EEIG1 EEIG2 EFCAB10 EFR3B EGFR EGLN3 EHBP1L1 EHD1 EHF EIF3E EIF3H ELFN1 ELFN2 ELP2 ELP4 EMC3 EMP1 ENPEP EP300 EP400 EPAS1 EPB41L1 EPHA3 EPHA5 ERBB2 ERC1 ERCC2 ERCC6 ERGIC1 ERH ERP44 ERVW-1 ESCO1 ETFRF1 ETV3 EVPL EXOC3L1 EYA2 F2R F2RL1 FAM133A FAM13A FAM162A FAM167A FAM20C FASN FAT1 FAT4 FAXC FBLIM1 FBLN2 FBN1 FBP2 FBXL14 FBXL17 FBXL4 FBXO16 FBXW4 FCGRT FGF2 FGF7 FGFR2 FHDC1 FHIP1A FLNA FLNB FMNL1 FMNL3 FNBP1 FNDC3B FNIP2 FOS FOXC1 FOXC2 FOXJ2 FOXO1 FRY FSAF1 FSCN1 FUCA1 FUNDC2 FURIN FYCO1 GAB2 GAGE12C GAGE12J GAGE2A GAL GALM GALNT10 GALNT13 GAREM1 GAREM2 GARRE1 GATA5 GATA6 GBF1 GBP1 GBP2 GCHFR GCN1 GEMIN2 GGH GGT1 GHDC GINM1 GIPC3 GKN1 GLCE GLI2 GLIS2 GLRX3 GLS GMNN GNA15 GNAZ GNG4 GNG7 GNPDA1 GOLGA3 GOLGA6L10 GOLGA8M GP1BA GPATCH2L GPCPD1 GPHRB GPM6B GPR137C GPR161 GPR75 GPR87 GPRC5A GPRC5B GRAMD1B GREB1L GRK5 GRK7 GSDMC GSE1 GSN GSTA4 GSTM4 GSTT2 GTF2H2 GTF2H2C GTF3C1 GYS1 H1-4 H2AC16 H2AC19 H2AC25 H2AZ1 H2BC21 H3C1 H3C2 H4C14 HACD1 HADH HAPSTR1 HCAR2 HCFC1 HCN2 HDAC1 HEATR3 HECTD1 HECTD4 HERC1 HERC2 HERC4 HEXA HEXB HHIPL2 HIGD1A HILPDA HIP1 HIPK1 HIVEP1 HK1 HKDC1 HMGN3 HMGN5 HMMR HMOX1 HOOK1 HORMAD1 HPD HRK HSBP1 HSBP1L1 HSD17B7 HSD3B7 HSPA2 HSPA6 HSPG2 HTT HUWE1 ICAM2 ICAM4 IDH1 IDI1 IDS IFI30 IFI44L IFNGR1 IFRD1 IFT25 IFTAP IGF2R IGSF3 IGSF9 IGSF9B IL18R1 IL2RG IL6 IL7R ILF2 IMMP1L INHA INPP5D INPPL1 INSL4 INTS14 IQCN IQSEC1 IRAK1BP1 IRS2 ITGA2 ITGA2B ITGA3 ITGA6 ITGB3BP ITGB5 ITIH4 ITPR1 ITPR2 ITPR3 JADE2 JAG1 JAG2 JAGN1 JAK1 JPH3 JUP KALRN KANK1 KATNAL1 KATNBL1 KCNC4 KCNJ12 KCNK5 KCNMB3 KCNMB4 KCP KCTD14 KIAA0040 KIAA0319 KIAA1217 KIAA1549 KIAA1671 KIF20B KIFC3 KLF7 KLHDC7B KLHL13 KLHL17 KLHL29 KLHL30 KLHL38 KLHL42 KLRG1 KMT2A KMT2B KMT2C KMT2D KRT17 KRT7 KRT78 KRT81 LACTB LAMTOR3 LCN15 LCOR LDOC1 LGALS3 LHB LHFPL6 LIFR LIMCH1 LIMK2 LIN52 LIN7B LIPA LMF1 LOC101929805 LOC102723564 LOXL1 LPL LPP LRBA LRG1 LRIG1 LRP1 LRP3 LRRC8B LRRIQ3 LRRK1 LRRN2 LSM10 LSM5 LTBP1 LTBP2 LUM LXN MACF1 MAD2L1 MAGEA1 MAGEA11 MAGT1 MAMDC2 MAOA MAP2K6 MAP3K1 MAP3K13 MAP3K14 MAP3K8 MAPK8IP1 MAPK8IP3 MARCHF4 MARCHF9 MARCKSL1 MARK4 MARVELD2 MAST3 MAST4 MCF2 MCF2L MCIDAS MCM3AP MCTP2 MDC1 MDH1 MDN1 MEAK7 MED12 MED13 MED13L MED14 MED15 MED28 MED30 MEF2C MEGF6 MET METTL4 MFAP5 MGLL MGRN1 MGST3 MICAL2 MICAL3 MID2 MIDN MKI67 MLLT11 MLYCD MME MMP12 MMP15 MMP17 MOAP1 MOB1B MOCOS MPDZ MPLKIP MPRIP MPV17 MPZL2 MRC2 MRI1 MRPL11 MRPL13 MRPL33 MRPL39 MRPL41 MRPL42 MRPL48 MRPL50 MRPL54 MRPS15 MRPS33 MRTFA MRTFB MSMO1 MST1 MST1R MTCL2 MUC1 MUC12 MYBL1 MYCBP2 MYH8 MYH9 MYL12B MYL9 MYLK MYLK3 MYLK4 MYO10 MYO16 MYO18A MYO1C MYO1E MYO1G MYO5B MYO6 MYO9A MYOF MYPN N4BP2L2 N4BP3 NAA10 NACC1 NALCN NAPRT NAV1 NBEAL1 NBPF26 NCBP2AS2 NCEH1 NCF2 NCK2 NCOA6 NCOR2 NCS1 NDRG2 NDUFA1 NDUFA2 NDUFA5 NDUFAF2 NDUFAF8 NDUFB3 NDUFB5 NDUFB6 NDUFB9 NDUFC1 NDUFS5 NDUFV2 NECTIN1 NEDD4L NEGR1 NEIL2 NEK11 NEO1 NF1 NFAT5 NFE2 NFIB NFIC NFIX NFKB2 NFKBIA NGEF NHSL1 NIBAN1 NIPAL1 NIPAL2 NKAIN1 NMNAT2 NNMT NNT NOG NOPCHAP1 NOS1AP NOSTRIN NOTCH2 NOXO1 NPC2 NPL NPM1 NPR3 NQO1 NR4A1 NR4A3 NREP NRGN NRP1 NRP2 NSL1 NTN4 NUDT2 NUMA1 NUP214 NUP37 NXPE3 NYAP2 OAS1 OAS3 OBSCN OBSL1 ODAD1 OLA1 OLFM1 OLR1 OOEP OTOF OTOGL OTX1 PABPC4L PABPN1L PACS1 PALLD PALM PAPSS2 PAQR5 PARD6A PARD6G PARP10 PATJ PCCB PCDH17 PCF11 PCGF1 PCLAF PCMT1 PCNA PCNT PCOLCE2 PDCD10 PDCD1LG2 PDE1A PDE2A PDGFB PDIA6 PDK4 PDLIM5 PDPR PDZK1 PDZK1IP1 PEAK1 PECAM1 PET100 PEX11A PEX2 PEX3 PFDN4 PFDN5 PFKFB2 PGAP6 PGBD5 PHKA1 PHLDB3 PICK1 PID1 PIERCE2 PIEZO2 PIGQ PIK3C2B PIK3CD PIK3IP1 PIR PITPNM3 PLAT PLBD2 PLEC PLEKHF1 PLEKHG1 PLEKHG2 PLEKHG4 PLEKHG5 PLEKHO2 PLLP PLPP7 PLXNA2 PMFBP1 PNPLA8 POC1B POLG2 POLR2A POLR2G POLR2K POLR3G POLRMT PON2 PORCN POU5F1B PPA2 PPDPFL PPFIBP2 PPIC PPIH PPIL6 PPM1H PPP1R10 PPP1R13L PPP1R18 PPP2R1B PRCP PRDX3 PRDX4 PRKCA PRKCE PRKDC PRKX PRODH PROS1 PROSER2 PROSER3 PRPF8 PRPSAP2 PRR12 PRR14L PRRC2A PRRC2B PRRC2C PRXL2A PSAP PSMA4 PSMA5 PSMG4 PSPH PTGES PTGFRN PTGS2 PTN PTPN14 PTPN23 PTPRF PTPRG PTPRJ PTPRR PTPRU PXDN PXN PXT1 QPRT RAB11FIP1 RAB11FIP3 RAB32 RAB3A RAC3 RAD52 RAET1L RALGAPA1 RALGPS2 RANBP3L RAPGEF1 RAPH1 RASAL2 RASD2 RASL10B RASSF9 RBBP8 RBMS2 RBMS3 RBPMS2 RBX1 RCN1 RCN2 RCN3 RDH11 REEP1 RERE RERG RGP1 RHOB RHOH RICTOR RIDA RIMS1 RIMS4 RIPK4 RLIG1 RNF125 RNF144B RNF150 RNF182 RNF212 RNF213 RNF43 RNF7 RNLS ROMO1 RORC RPA3 RPAIN RPH3AL RPL10A RPL17 RPL19 RPL26 RPL27 RPL27A RPL30 RPL32 RPL34 RPL35 RPL37A RPL39 RPL5 RPN2 RPRD2 RPS12 RPS15A RPS17 RPS18 RPS21 RPS24 RPS27A RPS29 RPS3 RPS3A RPS4X RPS6 RPS7 RPS8 RPUSD1 RRAD RREB1 RRP36 RSL24D1 RSPH10B2 RSPO3 RTN4RL2 RTTN RUNX1 RUSC2 RWDD1 RWDD3 RYR2 S100A9 SACK1H SAMD13 SAMD4B SARM1 SAXO5 SBK2 SCAF1 SCIMP SCN3A SDHAF2 SDHAF3 SDHB SEC11C SEC16A SEC61B SELENOF SELENOM SEMA3C SEMA3F SEMA7A SERINC2 SERINC5 SERPINB3 SERPINB4 SERPINC1 SERPINE1 SERPING1 SESN1 SESN3 SETD1B SF3B5 SF3B6 SFT2D1 SFT2D2 SFXN5 SH2D2A SH3BGRL SH3BGRL3 SH3KBP1 SH3PXD2B SH3TC1 SHC1 SHISAL1 SHROOM3 SIM2 SINHCAF SIVA1 SKIC8 SKP1 SLC12A2 SLC12A6 SLC12A7 SLC12A8 SLC1A4 SLC22A1 SLC26A2 SLC35A1 SLC35F3 SLC38A7 SLC39A6 SLC49A3 SLC6A6 SLCO4A1 SLFN12 SLPI SLX1B SLX4 SLX4IP SMAD3 SMARCA1 SMARCA4 SMG1 SMG7 SMIM26 SMPDL3B SNAI1 SNAI2 SNCA SNPH SNRPD2 SNRPG SNTB2 SNX5 SOCS3 SOD1 SON SORBS2 SORCS1 SP6 SPARC SPATA7 SPCS2 SPDYE5 SPEF2 SPEN SPINK4 SPINK6 SPIRE1 SPRED2 SPTAN1 SPTBN1 SPTSSA SQLE SRCAP SREK1IP1 SRGAP1 SRP14 SRP9 SRPX2 SRRM2 SRRM5 SS18L2 SSR4 ST14 ST3GAL5 ST6GALNAC1 STAP2 STK36 SUCLG1 SULF1 SUPT6H SV2A SVEP1 SVIL SYDE1 SYNE1 SYNE2 SYNGR3 SYNPO2L SYT15 SYTL2 SYTL4 SZT2 TAF7 TANC2 TAOK2 TARP TBC1D16 TBC1D2 TBC1D9B TBCA TBX1 TCAIM TCIM TDG TEAD1 TECPR1 TELO2 TENM3 TET3 TFAM TFAP2C TFB2M TFEB TFR2 TGFA TGFB2 TGFBR3L THBS1 THSD4 THYN1 TIMCC TIMM10B TIMM8B TIMP2 TINAGL1 TJP1 TJP2 TLN1 TLN2 TLR4 TMA7 TMCO6 TMEM126B TMEM14B TMEM14C TMEM178B TMEM238 TMEM243 TMEM35B TMEM52B TMEM59 TMEM70 TMEM91 TMOD3 TMTC1 TNFAIP2 TNFRSF11A TNIP1 TNKS TNRC6C TNS1 TNS3 TNS4 TOM1L2 TOMM5 TOMM7 TP53INP1 TP73 TPD52L1 TPM1 TPPP TPT1 TRAK1 TRAPPC13 TRAPPC3L TRIAP1 TRIM29 TRIM4 TRIM47 TRIM54 TRIO TRMT10A TRMT10C TRNP1 TRPS1 TRRAP TSPAN10 TSPAN6 TSPAN8 TTC14 TTC28 TTC39C TTLL1 TTYH2 TULP4 TWF2 TXN TXNDC17 TXNIP TYW2 UBAP2L UBASH3B UBE2E1 UBE2T UBE2V2 UBL5 UBN1 UBN2 UBR4 UBXN7 UGGT2 ULBP2 UNC13A UQCC5 UQCR10 UQCRH URB1 UROC1 USE1 USP24 USP9X UTRN VAMP8 VASN VAV3 VBP1 VCL VMA21 VPS13C VTN VWF WDR12 WDR24 WDR31 WDR54 WDR62 WDR64 WFDC1 WIPF1 WNK1 WNK2 WNT6 WNT7B WWOX XAGE2 XRN1 YPEL2 YPEL5 ZBTB20 ZBTB4 ZBTB7A ZBTB7B ZC2HC1A ZC3HAV1 ZCCHC14 ZCRB1 ZEB2 ZFAND1 ZFHX3 ZFP42 ZMIZ2 ZNF100 ZNF106 ZNF136 ZNF154 ZNF213 ZNF264 ZNF319 ZNF32 ZNF462 ZNF467 ZNF517 ZNF540 ZNF566 ZNF567 ZNF572 ZNF626 ZNF652 ZNF676 ZNF703 ZNF845 ZNF883 ZNFX1 ZNG1B ZNHIT1 ZNHIT3 ZSWIM4

Column: jcb_202307079_tables1.xlsx-iii_WTControl_vs_TFEBKOControl-Geneid
Genes (1289): AACS AAK1 ABCA3 ABHD17A ABHD2 ACAT1 ACAT2 ACBD7 ACP6 ACSL1 ACTB ACTG1 ACTL8 ACTN1 ACTN4 ADARB1 ADARB2 ADCY9 ADGRA2 ADGRG6 ADGRL3 ADGRL4 AGA AGPAT3 AGR2 AHRR AIG1 AIP AJUBA AK4 AK6 AKAP6 AKT1S1 AKT3 ALCAM ALDH1A3 ALDH1L2 ALDH5A1 ALG12 ALKAL2 AMIGO2 AMOTL2 AMPD2 ANAPC11 ANK2 ANK3 ANKH ANKRD26 ANKRD33B ANKRD52 ANO2 ANTXR1 ANXA11 AOC2 AOX1 AP2A1 APLP2 APMAP APOE APP AQP3 ARAP1 ARB2A ARFGEF3 ARHGAP1 ARHGAP17 ARHGAP19 ARHGAP23 ARHGAP29 ARHGDIB ARHGEF11 ARHGEF18 ARHGEF2 ARHGEF28 ARHGEF6 ARMC5 ARRDC4 ARSJ ASAH1 ASAP2 ASB9 ASPG ASPRV1 ATF3 ATN1 ATP13A3 ATP1B1 ATP5F1C ATP5ME ATP5MF ATP5MJ ATP5MK ATP5PB ATP5PO ATP6AP1 ATP6AP2 ATP6V0A4 ATP6V0C ATP6V1F ATXN2L ATXN7L2 AUTS2 AXL B3GNT2 B3GNT3 B4GALT4 BACE2 BAD BAG6 BAIAP2 BCAM BCHE BCKDK BCL2L1 BCL7A BCL9L BCO2 BEGAIN BEST1 BHLHE41 BICC1 BIRC3 BLVRB BMF BNC2 BOD1 BORCS8-MEF2B BPNT1 BRK1 BRSK2 BTBD9 BTG1 BTG2 BZW2 C12orf57 C15orf40 C17orf75 C1QL1 C1QL4 C1QTNF8 C1R C1S C3 C4A C4B C5AR1 CALR CAMK2D CAND2 CAPN12 CAPN15 CAPN2 CAPRIN2 CAPSL CARD10 CARM1 CASP1 CASP2 CASP9 CASS4 CASZ1 CAV1 CAV2 CAVIN1 CBFA2T3 CCDC125 CCDC59 CCDC71 CCDC77 CCDC92 CCDC9B CCN1 CCNA1 CCNB1IP1 CCNK CCNP CD109 CD177 CD180 CD1D CD24 CD320 CD37 CD83 CD99 CDC42EP3 CDH10 CDH12 CDH5 CDHR3 CDK6 CDKN1B CELSR3 CENPE CEP126 CEP162 CEP170B CEP290 CEP295 CEP350 CERCAM CES1 CFAP126 CFAP69 CFB CFH CFI CGA CHPF2 CHRD CHRM3 CHRNA9 CHRND CHST3 CHST4 CILP2 CIMAP2 CITED1 CITED2 CITED4 CLCA2 CLCN4 CLEC18B CLIC4 CLMN CLU CMIP CNN2 CNN3 CNOT12 CNOT4 CNRIP1 CNTN1 CNTNAP4 CNTROB COA4 COL17A1 COL27A1 COL3A1 COL4A4 COL4A6 COL6A1 COL8A1 COMMD6 COPS9 CORO2A COTL1 COX14 COX6C COX7A1 COX7A2 COX7B COX7C COX8A COXFA4 CPA5 CPEB1 CPEB2 CPEB4 CPT1A CPZ CRABP2 CREBBP CRIM1 CRISPLD2 CRYBB2 CRYBG2 CSGALNACT1 CSPG4 CTNNB1 CTSC CTSF CTTNBP2NL CUX1 CWF19L1 CXCL16 CYBRD1 CYP11A1 CYP26B1 CYP2S1 CYP39A1 DAB2 DAGLA DBI DBT DCBLD2 DDAH1 DDIT4 DDO DDOST DENND2D DGCR6L DGKA DIRAS1 DKK1 DLG2 DLL3 DMAC1 DMTN DMWD DNAAF9 DNAJB4 DNAJC10 DNAJC22 DOCK10 DOCK5 DOCK8 DOCK9 DOP1B DPM1 DPM3 DPP9 DPPA2 DTNA DTX2 DUSP1 DUSP5 DYRK2 DYRK3 DYRK4 DYSF ECI2 EDIL3 EDN2 EDNRB EEIG1 EFNA1 EGFR EGLN1 EGLN3 EHBP1L1 EHD2 EHHADH EIF3H ELAPOR1 ELFN2 ELP2 EMC3 EMP1 ENGASE ENPEP ENSA EPAS1 EPB41L1 EPHA2 EPHA3 EPHA5 EPM2AIP1 EPS15L1 EPS8L1 ERGIC1 ERGIC3 ERH ERP29 ERRFI1 ESCO1 ESPNL ESR2 ETV4 EVA1A EVC EVPL EXT2 EZR F3 FAAH2 FAAP100 FAM133A FAM13A FAM167A FAM180A FAM20C FAM216A FAM222A FAM222B FAM43A FBLN2 FBXL17 FBXO16 FBXO32 FBXW10B FEM1A FGD3 FGF2 FGF7 FGFR2 FGG FIBCD1 FIS1 FLNA FLNB FMNL1 FMNL3 FNBP1 FNDC3B FOSL2 FOXC1 FOXC2 FOXO1 FOXP4 FSCN1 FUBP1 FUNDC2 FURIN FYCO1 GAA GAB2 GAGE12J GAGE2A GALM GALNT10 GARRE1 GAS6 GATA5 GATA6 GBP1 GBP3 GCHFR GDPD5 GGH GGN GGT1 GHDC GIPC3 GJB3 GK3 GKN1 GLB1 GLCE GLI2 GLIS1 GLIS2 GLS GNAT2 GNG12 GNL3 GNS GOLGA4 GON7 GPR137 GPR87 GPRC5A GPRC5B GRAMD1B GREB1L GRIN3A GRK5 GSTM4 GSTT2B GUSB GYS1 H1-5 H2AC12 H2AC13 H2AC16 H2AC19 H2AC20 H2AC4 H2BC11 H2BC17 H2BC18 H2BC21 H2BC9 H3C10 H4C1 H4C11 H4C14 H4C5 H4C8 HADH HAPSTR1 HAS3 HCN2 HDAC1 HDAC9 HERC4 HERC5 HEXA HEXB HEXIM1 HFE HHIPL2 HIF3A HINT1 HK1 HKDC1 HLA-B HLA-C HMGN3 HMGN5 HNRNPU HNRNPUL1 HOMER3 HOOK1 HOXA13 HOXA2 HOXC11 HOXD4 HPD HSBP1 HSD17B13 HSD17B14 HSD3B7 HSP90B1 HSPA2 HSPB3 HSPE1 HTR1D ICA1L ICAM4 ID2 IDH1 IDS IFI30 IFI6 IFITM3 IFT25 IFT52 IFTAP IGSF9 IGSF9B IL16 IL18R1 IL2RG IL34 IL6ST IL7R INF2 INHBE INPP1 INPPL1 INSIG1 INSL4 INSYN1 IQSEC1 IRF2BP1 IRGQ IRS1 IRS2 ITGA3 ITGA6 ITGB1 ITGB2 ITGB3BP ITIH4 ITPKA ITPRIPL2 JAG1 JAG2 JAKMIP3 JMJD1C JPH2 JUP KATNAL1 KCNC4 KCNE1 KCNJ15 KCNMB4 KCNN3 KCP KIAA0040 KIAA0319 KIAA1217 KIAA1549 KIAA1671 KIF15 KIF20B KIN KLF4 KLHDC7B KLHL13 KLHL31 KLHL35 KLHL36 KLHL38 KLHL42 KPNA7 KRT13 KRT17 KRT18 KRT7 KTN1 LACTB LAMA1 LAMA3 LAMB2 LAMP2 LAMTOR4 LARP7 LASP1 LASP1NB LCN15 LDOC1 LETM2 LGMN LHFPL6 LIFR LIMA1 LIMK2 LIMS2 LIN28B LIPA LMO1 LOC102724428 LPL LRFN1 LRG1 LRIG1 LRP3 LRP4 LRPAP1 LRPPRC LRRC3 LRRC34 LRRC75A LRRC8B LRRK1 LRRN2 LSM7 LTBP1 LTBP2 LUM LXN LY6D LYPD5 LYRM2 LYRM7 MACROD2 MAFA MAGEA1 MAGEA11 MAGT1 MAL2 MAML2 MAN1A1 MANBA MAOA MAP1S MAP2K3 MAP3K8 MAPK4 MAPK8IP1 MAPK8IP3 MAPT MARCHF4 MARCKS MARCKSL1 MARK4 MARVELD2 MAST3 MAST4 MATN2 MBP MCAM MCC MCCC1 MCF2 MCF2L MCU MDH1 MDN1 MEAK7 MED16 MEF2D MEGF6 MEOX1 MEP1B METRN MFAP3L MFAP5 MFHAS1 MFSD12 MGLL MGRN1 MGST3 MICAL2 MICOS10 MID2 MITF MKKS MLYCD MME MMP12 MMP15 MMP17 MOB4 MOCOS MPP4 MPP7 MPV17 MPZL2 MRPL11 MRPL16 MRPL30 MRPL58 MRTFA MST1R MTARC2 MTCL2 MTMR12 MUC12 MUC16 MUC4 MUC5B MYADM MYBL1 MYH10 MYH8 MYH9 MYL9 MYLK MYLK3 MYO10 MYO1C MYO1E MYOM1 N4BP2L2 NAAA NACC1 NALCN NAPRT NBL1 NBPF19 NBR1 NCCRP1 NCEH1 NCF2 NCK2 NCKAP5L NCOR2 NDUFA1 NDUFA2 NDUFA6 NDUFB2 NDUFB3 NDUFB6 NDUFS5 NECTIN1 NEGR1 NEK7 NEO1 NFIC NFIX NFKB2 NGEF NHSL1 NHSL3 NIBAN1 NIPAL2 NKAIN1 NKD2 NME1 NME7 NMT2 NNT NOG NOMO1 NOMO3 NOP56 NPC1L1 NPC2 NPFF NPL NPR3 NPTXR NR2F2 NR4A2 NREP NRIP1 NRP1 NRXN3 NSMCE3 NTN4 NTS NUAK2 NUCB1 NUDT16 NUDT2 NUMA1 NUTM2D NXPE3 OAS1 OAS3 OBSL1 ODAD2 OLFM1 OLFML2B OLR1 OOEP OSBP2 OSBPL3 OSR2 OST4 P2RY2 P4HB P4HTM PABPC4L PABPN1L PACS1 PAIP1 PALLD PALM PAM PAPSS1 PAPSS2 PAQR5 PARP10 PCCB PCDH17 PCDHB13 PDE2A PDE7A PDGFB PDIA6 PDLIM1 PDLIM5 PDLIM7 PDPK1 PDXK PDZD8 PDZK1 PEBP1 PELP1 PEX11A PEX2 PEX5L PFDN4 PFDN5 PFKFB2 PFN2 PFN4 PGAP6 PGBD4 PGBD5 PHKA1 PHLDA1 PHLDB1 PICK1 PID1 PIK3CD PIM1 PIP5K1C PITPNM3 PKMYT1 PKN1 PLAC8 PLCXD1 PLEC PLEKHF1 PLEKHG1 PLEKHG2 PLEKHO2 PLSCR3 PLSCR4 PLXNA2 PLXNB1 POLD3 POLR2A POLR2G POLR2K POLRMT PORCN POU2AF2 POU5F1B PPA2 PPARD PPDPFL PPFIBP2 PPIC PPM1H PPP1R13L PPP1R15B PPP1R18 PPP1R27 PPP1R36 PPT1 PRAME PRCP PRDX3 PRDX4 PRELP PRICKLE2 PRKAA1 PRKCA PRKCB PRKG1 PROCR PROM1 PROS1 PROSER2 PRR12 PRRC2A PRSS8 PRXL2A PRXL2B PSAP PSMB3 PSME1 PSMG3 PTGES PTGS1 PTN PTPN23 PTPRG PTPRO PTPRR PXN PYGB PYGL QPRT RAB11FIP1 RAB20 RAB27B RALGAPA2 RALGPS1 RAMP1 RAPGEF3 RASL10B RASSF9 RAVER1 RBM12B RBMS2 RBMS3 RBPMS2 RBX1 RCN2 REEP1 RELA RELL2 RERG RESF1 RFTN2 RGP1 RHOBTB1 RHOU RICTOR RIGI RIMOC1 RIMS1 RIMS4 RIPOR1 RLF RLIG1 RNF111 RNF144B RNF150 RNF181 RNF182 RNF212 RNF43 RNF44 RNF7 ROMO1 ROR1 RORC RPH3AL RPL26 RPL27 RPL27A RPL30 RPL34 RPL36A RPL38 RPL41 RPL7L1 RPLP1 RPLP2 RPN2 RPRD2 RPS12 RPS14 RPS15A RPS18 RPS21 RPS24 RPS27A RPS29 RPS3A RPS6 RPS7 RPS8 RRAD RSPH9 RSPO3 RTN4 RTN4RL2 RUNX1 RUSC2 RUSF1 RWDD1 RWDD3 RYR2 S100A14 S100A9 S100P SACK1H SAMD4B SBK2 SCAF1 SCAF4 SCAMP2 SCARB2 SCNN1A SCPEP1 SCRN1 SDCBP SDF2L1 SDHAF2 SEC61B SELENOK SELENOM SELENON SEMA3C SEMA3F SEMA6B SERINC2 SERINC5 SERPINB3 SERPINB4 SERPINE1 SERPINE2 SERPING1 SERTAD4 SESN1 SESN3 SETMAR SETX SF3A1 SF3A2 SF3B4 SFPQ SFTPC SFXN5 SGO2 SH2D2A SH2D3A SH3BGRL SH3BGRL3 SH3KBP1 SH3PXD2B SH3RF2 SH3TC1 SH3YL1 SHC1 SHFL SHISAL1 SHKBP1 SHROOM3 SIAE SIK1 SIM2 SIMC1 SKIC3 SKIC8 SKP1 SLC12A5 SLC12A6 SLC12A7 SLC16A3 SLC16A5 SLC22A3 SLC25A35 SLC35A1 SLC35F3 SLC38A2 SLC39A13 SLC39A6 SLC49A3 SLC7A1 SLC8A2 SLC9A3 SLCO4A1 SLFN12 SLPI SMAD3 SMAD6 SMARCA4 SMG7 SMOX SMPDL3B SNAP25 SNCG SNRPD2 SNTB1 SNX5 SOAT1 SOCS5 SOCS6 SOD1 SORBS2 SOX13 SPA17 SPARC SPDYC SPINK4 SPINK6 SPRED2 SPRYD3 SPTSSA SRD5A1 SRGAP1 SRP14 SRP19 SRPX2 SRRM1 SSR4 SSX1 ST14 ST3GAL5 ST6GALNAC1 STEEP1 STK10 STUB1 STX11 STXBP5 STXBP5L SUCLG1 SUMF1 SUMF2 SYDE1 SYNGR3 SYNPO SYTL4 TARP TARS1 TAS2R31 TBC1D1 TBC1D16 TBC1D17 TBC1D2 TBC1D9B TBCA TBXA2R TCF7L1 TCTN1 TDG TES TESMIN TFAP2C TFEB TGFA TGFB1 TGFB2 TGM2 THBS1 THPO THSD4 TICAM1 TIFA TIMP2 TIMP3 TINAGL1 TJP1 TJP2 TKT TLE3 TLR4 TM2D3 TMA7 TMEM178B TMEM187 TMEM239 TMEM50A TMEM52 TMEM52B TMEM59 TMEM9 TMOD3 TMTC1 TNC TNFAIP2 TNFAIP3 TNFRSF11A TNFRSF12A TNFSF9 TNIP1 TNK2 TNNT2 TNS1 TNS3 TNS4 TNXB TOM1L2 TOMM7 TOR3A TOR4A TP53I11 TPD52L1 TPM1 TRAPPC3L TRAPPC9 TRIAP1 TRIM23 TRIM29 TRIM44 TRIM47 TRIM56 TRIO TRMT10C TRNP1 TSC22D2 TSC22D3 TSHZ2 TSKU TSPAN10 TSPAN8 TSSK4 TTC19 TTPA TUBGCP4 TULP1 TWF2 TXN TXNDC17 UBALD1 UBAP2L UBASH3B UBE2F UBE2H UHRF2 UNC13A UNC13D UQCR10 UQCRB UQCRH UQCRHL UQCRQ USB1 USE1 USP53 UVSSA VARS2 VASN VASP VAT1L VCL VEGFD VHL VIM VIP VMA21 VTN WASF2 WBP2 WDR54 WDR72 WFDC1 WIPF1 WNK2 WNT6 WNT7B YLPM1 YOD1 YPEL2 ZBED8L ZBTB32 ZBTB4 ZBTB45 ZBTB7A ZBTB7B ZBTB7C ZC3H12C ZC3H8 ZC3HAV1L ZCCHC8 ZDHHC1 ZFP36L1 ZFP36L2 ZMIZ2 ZMYM2 ZNF195 ZNF213 ZNF250 ZNF266 ZNF319 ZNF440 ZNF462 ZNF518A ZNF544 ZNF638 ZNF676 ZNF703 ZNF766 ZNF778 ZNF831 ZNF883 ZNHIT6 ZSWIM4 ZYX
